Paper: PMC6120267
Source: Rummagene, which extracts columns of genes from supplementary tables. Genes are given as human symbols even where the study used another organism, and not in the table's order.

Column: SCI2018-8031718.nxml--CD_No
Caption: enrich for the stem cell population, including Stro-1, CD146, CD106, CD271, MSCA-1, and others (**Table 1**)  Potential markers for MSC identification and enrichmentITGAMCD14CD19CD34PTPRCCD79AHLA-DRCD9MMEANPEPITGB1CD44ITGA6ICAM1TFRCNT5ETHY1ENGVCAM1MCAMALCAMCD200NGFRFZD9SDC2G2GNL3HSPA8HSP90B1SSEA-4SUSD2ALPL
Genes (15): ITGB1, CD9, NGFR, FZD9, CD200, MME, MCAM, ALCAM, ITGA6, VCAM1, SDC2, TFRC, CD44, ICAM1, ANPEP

Column: SCI2018-8031718.nxml--Acronym
Genes (20): HSPA8, CD200, ANPEP, ALPL, HSP90B1, FZD9, ITGB1, MCAM, ICAM1, TFRC, ITGA6, GNL3, MME, ALCAM, SDC2, VCAM1, SUSD2, NGFR, CD9, CD44
